Gene lists read by software from the paper's tables and supplementary files (Rummagene). Names were converted to human gene symbols, whatever the organism studied; row order is not kept.

Genes (79): ABHD4, ACTR1A, AHCTF1, AHCYL2, AHR, AP1S3, BZW1, CADM2, CCBE1, COL3A1, CYTH3, DERL2, DMD, DRD1, FAM171A1, FRS2, FZD4, GARRE1, GDA, GOLT1B, GTF3C3, HNRNPU, IGF2BP2, IPO5, IQGAP1, ITPR3, KMT2A, KRT40, MAGEB6, MLLT11, MYRF, MYT1L, NDUFB5, NFASC, NIPBL, NUP50, PCDHB3, PDGFB, PHYHIPL, PLAGL2, PMP22, PPP2CA, PPP4R3B, PRKAA1, PTPRB, PURA, RAB4A, RBM43, RNF44, RPL37, S100A3, SAMD9, SEMA6D, SEPTIN7, SIX4, SKIC3, SRBD1, SRGN, SRSF4, STIM2, STOX1, SYT15, TAF1, TAF4, TAGAP, TBC1D12, TFDP2, TM9SF4, TMEM200A, TRIM27, TSLP, TSTD2, TXNDC16, UBE2W, WDR11, ZBTB34, ZFHX4, ZNF529, ZYG11B
Column: oncotarget-07-61166-s002.docx-0-Gene_symbol
Caption: (MICROT MicroT-CDS, http://diana.imis.athena-innovation.gr/DianaTools/index.php). There were 79 target genes present in all the 3 predictions (**Supplementary Table S2**)

Paper: PMC5308643
